Paper: PMC10247852
Source: Rummagene, which extracts columns of genes from supplementary tables. Genes are given as human symbols even where the study used another organism, and not in the table's order.

Column: 414_2022_Article_2906.pdf-8-Gene; 414_2022_Article_2906.nxml--Gene
Caption: retained. Secondly, additional filtering was done based on phenotypic descriptions and/or autopsy findings. Table **6**  Clinical findings in the FFPE samples. The table includes samples with genetic variants clinically relevant to their phenotype. Table depicts analytical request, filtering strategy and genetic findings described with transcript, coding position, protein shift, zygosity, and pathogenicity according to ACMG guidelines. Finally, the variant is interpreted in the context of case clinical findingsDLL4MYBPC3KCNQ1CALM2CACNB2FBN1TNNC1LDLR
Genes (8): KCNQ1, CACNB2, CALM2, DLL4, MYBPC3, LDLR, TNNC1, FBN1

Column: 414_2022_2906_MOESM1_ESM.docx-0-Sudden_Death_Gene_Panel_SDGP_content
Caption: on ClinGen [33] and Pinard [34]. For detailed gene panel contents, see Supplementary Tables **1–3**  Supplementary file1 (DOCX 5634 KB)
Genes (166): SPEG, FKTN, DTNA, SCNN1B, MYRF, GTPBP3, FOXRED1, ALMS1, SGCG, SCN10A, AARS2, LARGE1, GATA5, NONO, SLC25A3, STAG2, RAF1, SMCHD1, HAND1, NRAP, CALM3, CAPN3, SPRED1, CALR3, SOS1, HCN4, SLC22A5, AGPAT2, TRDN, FLNC, ACTA1, APOA1, KRAS, RASA2, CPT2, TRPM4, AGL, SOS2, FOXD4, CRYAB, CASZ1, GSK3B, TECRL, GAA, NRAS, GBE1, MYPN, TRIM32, FXN, MYOT, PPP1CB, CALM1, PLEKHM2, FHOD3, PPCS, PHOX2B, CBL, PCCB, PARS2, EEF1A2, ABCC6, PPA2, RMND1, DOLK, PNPLA2, TBX20, CLCA2, EPG5, PRDM16, ETFA, ACADVL, SELENON, VARS2, PTPN11, GATA4, SCNN1G, SGCD, SDHA, SLC25A20, DNAJC19, GATA6, SCO1, DYSF, FAH, ILK, HFE, MYL4, MAP3K8, MAP2K1, HADHA, FBXO32, NUP155, GUSB, CALM2, LMOD2, CHRM2, NKX2-5, TMEM70, RRAS, COX15, POMT1, SALL4, MRPL3, LRRC10, ALPK3, PCCA, TSFM, ETFB, XK, PLEC, VCP, RIT1, FKRP, SLC4A3, GLRA1, ENPP1, SLC25A4, GMPPB, MAP2K2, HAND2, MYBPHL, MYO18B, SHOC2, TBX5, CTNNA3, CRPPA, SCO2, NOS1AP, TAB2, GLB1, LAMA2, MRPS22, GFM1, ETFDH, HRAS, DBH, TOR1AIP1, NDUFAF2, ANO5, RBCK1, SGCB, BRAF, KLHL24, MIPEP, LEMD2, IDUA, GATAD1, LZTR1, GATC, ATPAF2, ACAD9, MTO1, NF1, VPS13A, AGK, MRPL44, KCNA5, TNNI3K, CDH2, MLYCD, SGCA, ELAC2, JPH2, QRSL1, FBXL4, DPM3

Column: 414_2022_2906_MOESM1_ESM.docx-1-Cardiodiagnostic_gene_panel_CDGP_content
Caption: on ClinGen [33] and Pinard [34]. For detailed gene panel contents, see Supplementary Tables **1–3**  Supplementary file1 (DOCX 5634 KB)
Genes (83): VCL, LAMP2, NEXN, LDLRAP1, PRKAG2, MYH11, MYL3, DSG2, LDLR, CBS, LMNA, RYR2, CAV3, KCNE1, TGFB2, SCN3B, KCNJ8, TCAP, GLA, FBN1, ABCC9, SCN4B, LDB3, TGFBR2, PCSK9, TTN, CASQ2, MYH6, DMD, TMPO, TNNI3, CSRP3, FHL2, SNTA1, KCNJ5, ACTC1, FHL1, MYOZ2, TMEM43, SCN5A, MYLK2, ACTN2, MYL2, AKAP9, KCNE3, CACNA1C, SLC2A10, SMAD3, ACTA2, BAG3, COL3A1, EMD, TPM1, SCN1B, JUP, DSC2, PLN, COL5A2, PKP2, RBM20, COL5A1, TGFB3, TNNT2, DES, APOB, CACNB2, TNNC1, NEBL, KCNJ2, MYH7, ANKRD1, TTR, MYBPC3, DSP, GPD1L, FBN2, KCNE2, CACNA2D1, KCNQ1, KCNH2, ANK2, MYLK, TGFBR1

Column: 414_2022_2906_MOESM1_ESM.docx-2-Aorta_gene_panel_content
Caption: on ClinGen [33] and Pinard [34]. For detailed gene panel contents, see Supplementary Tables **1–3**  Supplementary file1 (DOCX 5634 KB)
Genes (27): FLNA, LOX, MAT2A, FBN2, ELN, HCN4, NOTCH1, FOXE3, EFEMP2, MYLK, TGFBR2, FBN1, PRKG1, SLC2A10, SMAD4, ARIH1, LTBP3, ACTA2, TGFB3, SMAD3, SMAD2, SKI, TGFBR1, COL3A1, MYH11, BGN, MFAP5

Column: 414_2022_2906_MOESM1_ESM.docx-5-Gene
Caption: on ClinGen [33] and Pinard [34]. For detailed gene panel contents, see Supplementary Tables **1–3**  Supplementary file1 (DOCX 5634 KB)
Genes (22): LDLR, LDB3, GATA6, TNNC1, COX15, AKAP9, FLNC, ANK2, MYLK, MYPN, SOS1, CALM2, SMAD3, RBM20, DLL4, KCNE1, COL5A1, KCNQ1, FBN1, FOXRED1, CACNB2, MYBPC3
